Source: Rummagene, which extracts columns of genes from supplementary tables. Genes are given as human symbols even where the study used another organism, and not in the table's order.

Genes (17): CD40, EGR1, ERBB4, GSK3B, HRAS, ID1, JUNB, NFKB1, NFKB2, PIK3R1, PRKCD, PTEN, STAT3, TNF, TRAF2, TRAF3, VEGFA
Column: mBio.00441-15.nxml--Upstream_regulator
Caption: in the bcl3 ChIP-Seq with peaks that overlap those in the ENCODE data set (**Table 3**)  RNA-Seq and ChIP data on genes involved with LMP1 signalingID1ID2ID3ID4CHUK (IKKα)IKBKB (IKKβ)IKBKE (IKKε)IKBKG (NEMO/IKKγ)MAP3K14 (NIK)NFKBIA (IκBα)NFKBIB (IκBβ)NFKBID (IκBδ)NFKBIE (IκBε)NFKBIZ (IκBζ)TBK1TAB1NFKB1 (p50)NFKB2 (p52)RELARELBMAP2K3 (MEK3)MAP2K6 (MEK6)MAP3K7 (TAK1)MAPK1 (ERK2)MAP3K8 (COT)PIK3R1PIK3R3RB1TRAF1TRAF2TRAF3TRAF5TRAF6BCL3GSK3BICAM1RIPK1 (RIP)TNFAIP3 (A20)EGFR

Genes (20): BCL3, EGFR, GSK3B, ICAM1, ID1, ID2, ID3, ID4, PIK3R1, PIK3R3, RB1, RELA, RELB, TAB1, TBK1, TRAF1, TRAF2, TRAF3, TRAF5, TRAF6
Column: mBio.00441-15.nxml--Gene

Genes (475): ABCB6, ABLIM1, ACSL3, ACTA2, ACTL8, ADAMTS1, ADAMTS3, ADAMTSL3, ADCY1, ADM, AFG1L, AGAP4, ALCAM, ALDH1A1, AMH, ANGPT1, ANKH, ANKRD1, ANKRD33B, ANKS1B, ANPEP, ANXA1, AP1S3, APLN, APOBEC3B, APOL6, ARAP2, AREG, ARHGAP18, ARMCX4, ASXL3, ATAD3C, ATG16L2, ATP2A2, ATP2B4, B3GALT2, B3GAT1, BAMBI, BCO2, BICC1, BIRC2, BIRC3, BMAL2, BMP8A, BTN2A2, C19orf18, C9orf85, CA11, CA12, CADM1, CARMIL1, CATSPERQ, CATSPERZ, CAV1, CAVIN2, CCDC102A, CCDC50, CCND2, CCNJL, CD36, CDC20B, CDCA7L, CDH18, CDH19, CDKN2B, CDKN2C, CFAP263, CFB, CH25H, CHCHD10, CHRDL1, CHST13, CILP2, CKB, CKMT1A, CNRIP1, CNTFR, COG6, COL27A1, COL3A1, COL5A2, COL9A2, COTL1, CPA6, CPED1, CPVL, CRAT, CRIP1, CSAG1, CSF1, CTNNA3, CYB5B, CYBA, CYLD, DACH2, DCP1B, DDAH1, DDX60L, DGAT2, DGCR6, DHX32, DIPK2A, DIRAS3, DKK1, DLX6, DMD, DMKN, DNAJC12, DNM3, DOK3, DPPA2, DRC11, DSEL, DSG2, DUSP8, EFHD2, EGFR, EGLN3, EIF2D, EIF4E3, EMB, EMP2, ENPP2, EPDR1, EPHA5, EPHA8, EPHB1, EPHX2, ERAP2, ERBB4, ERVMER34-1, ETS2, FAM110C, FAM111A, FAM133A, FAM171B, FAM229A, FANK1, FAT3, FBXL7, FBXO8, FBXW10B, FERMT1, FES, FGF12, FGF20, FGFBP3, FKBP7, FOXD2, FOXL2NB, FXYD5, FZD1, GAGE1, GAGE12C, GAGE12D, GAGE12E, GAGE12H, GAGE12I, GAGE12J, GAGE2A, GAGE2D, GAGE2E, GAGE7, GALM, GALNT14, GAP43, GAS1, GASK1B, GATM, GBE1, GCNT4, GJA3, GLI1, GLRX2, GMPR, GNAI1, GNAL, GNAO1, GNAT3, GNMT, GPM6A, GPR137C, GPR176, GPR37, GPRC5A, GRB10, GREM1, GRPR, H2AC17, H2BC5, HHIP, HMGN5, HMX2, HORMAD1, HOXA5, HOXB6, HOXB8, HOXD1, HPGD, HSF4, HSPB6, HTR1D, IFIH1, IFT56, IGFBP2, IGFBP4, IL1R1, IL4R, INPP1, IRAK4, ISL1, ITGAV, ITGB8, JAG1, JAM2, JHY, KCNJ8, KCNK1, KCNK5, KCTD11, KDM6B, KIRREL1, KITLG, KLF5, KLHDC8A, KLHL26, KRT18, LAMA1, LARGE1, LEMD1, LGALS3, LGI2, LHFPL6, LIMS2, LMO7, LPCAT2, LRRC4B, LRRCC1, LSMEM1, LTBP3, MACC1, MAGEA1, MAGEA12, MAP2, MAP3K8, MARCHF2, MDFI, MET, MFAP5, MICAL2, MIDEAS, MLKL, MMGT1, MMP10, MMP14, MMP3, MTAP, MYCBPAP, MYOF, NAA11, NAV1, NCAM2, NECTIN3, NEFH, NFASC, NFKB2, NFKBIA, NFKBIZ, NID1, NMBR, NMI, NPFFR2, NPTX1, NPW, NRCAM, NRIP1, NTRK3, OLFM1, OSR1, OTOL1, PANK3, PAPLN, PAPSS2, PAQR6, PARP10, PARP8, PCBD1, PCDHB5, PDE1A, PDGFRA, PDIA2, PDPN, PDX1, PEG10, PHLDA1, PHLPP1, PI15, PKD1L1, PLAAT1, PLBD1, PLK2, PLXDC2, PLXNB1, PMAIP1, POLR1F, POPDC1, PREX2, PRKAA2, PROK2, PRRG1, PRRX1, PSD3, PSMB9, PTGS2, PTPRD, QPRT, RAB42, RADX, RALYL, RARB, RBM43, RBP1, RDH10, RELB, RGMB, RGS2, RGS5, RIGI, RNASEL, RNF128, RNF207, RNF217, ROBO1, ROR1, RORB, S100A10, S100A16, S100A2, SAMD5, SCG2, SDC4, SEC31B, SEMA3A, SERPINE2, SERPING1, SERTAD4, SGCG, SGK1, SH3RF1, SHH, SIRPA, SKAP1, SLAIN1, SLC1A6, SLC23A2, SLC25A21, SLC2A3, SLC38A4, SLC39A8, SLC7A7, SLC9A2, SLC9A6, SLIT2, SLITRK1, SLITRK5, SLITRK6, SMARCA4, SNAI1, SNX7, SORL1, SOX5, SPRY4, SRGAP1, SSPN, STAU2, STK32B, SULF2, SULT1A3, SULT1A4, SYN1, SYNPO2, TAPBP, TBC1D30, TCEAL9, TCHP, TCIM, TCIRG1, TEK, TENM1, TENT5A, TERF2, TEX14, TFE3, TFPI, TFPI2, THRB, TIAM1, TIMP3, TMC1, TMC4, TMEM158, TMEM184A, TMEM200B, TMEM86B, TMTC2, TMX4, TNFRSF10A, TNFRSF19, TNFSF10, TOM1, TOM1L2, TP53AIP1, TREX1, TRIB2, TRIM47, TRIM73, TRIM74, TSNAXIP1, TSPAN13, TTBK1, TTLL3, UPK3BL1, USP44, VASH2, VGLL3, VIM, VSTM2L, VSTM4, VWCE, WDFY1, WDR5B, WLS, XYLB, ZDHHC11, ZDHHC23, ZFP28, ZFPM2, ZGLP1, ZNF112, ZNF117, ZNF160, ZNF222, ZNF224, ZNF234, ZNF256, ZNF264, ZNF28, ZNF329, ZNF418, ZNF419, ZNF431, ZNF44, ZNF462, ZNF468, ZNF470, ZNF471, ZNF517, ZNF525, ZNF547, ZNF548, ZNF550, ZNF558, ZNF577, ZNF585B, ZNF600, ZNF606, ZNF611, ZNF667, ZNF671, ZNF804A, ZNF814, ZNF816, ZNF84, ZNF91, ZSCAN18
Column: mbo002152272st1.docx-0-All_significant_1_5_fold_changes_in_RNA-Seq_library_from_CTAR1_expressing_cells_used_for_ChIP_with_bcl3_p50_pStat3
Caption: on cellular expression or analyzed cellular expression in LMP1-positive or -negative NPC samples (see **Table S1**)  All significant 1.5-fold changes in RNA-Seq library from CTAR1-expressing cells used for ChIP with bcl3, p50, and pStat3  Table S1, DOCX file, 0.1 MB

Paper: PMC4453583
